Paper: PMC5677968
Source: Rummagene, which extracts columns of genes from supplementary tables. Genes are given as human symbols even where the study used another organism, and not in the table's order.

Column: 41525_2017_9_MOESM4_ESM.xlsx-Sheet1-Gene_Symbol
Caption: flow cytometry. As shown in Fig. 3, the patient fibroblasts had higher percentage of G**2**  Supplementary Table 2
Genes (281): ABCA1, ABCC9, ACAN, ACAT2, ACTA2, ACTC1, ADAMTS1, ADAMTS5, ADGRL2, ALDH1B1, AMIGO2, ANLN, AQP1, ARHGAP11A, ARL4C, ASPM, ATAD2, AURKA, BHLHE41, BMPER, BRCA1, BRIP1, BUB1, CA12, CCDC68, CCL2, CCNA2, CCNB1, CCNB2, CCNE2, CDC20, CDC25C, CDC6, CDCA2, CDCA7, CDCA7L, CDCA8, CDH10, CDH13, CDH2, CDH8, CDK1, CDKN3, CDON, CENPE, CENPF, CENPI, CENPK, CEP55, CHAF1B, CIP2A, CKAP2, CKAP2L, CLEC2A, CLIC3, CLSPN, CLU, COMP, CREB5, CRISPLD2, CTHRC1, CTSK, DAB1, DAPK1, DCN, DEPDC1, DHCR24, DLGAP5, DNMT1, DOK6, DSP, DTL, ECT2, EFEMP1, EGR1, EHD3, EMP2, ENPP1, ENPP2, EPAS1, EPDR1, ERAP2, ESCO2, EXO1, FAM111B, FAM171B, FANCD2, FANCI, FAT4, FBN2, FBXO32, FEN1, FGF5, FLG, FLRT2, FLT1, FOXM1, GAS2L3, GASK1B, GINS2, GLS, GMFG, GPSM2, GRPR, H1-4, H2AC12, H2AC17, H2AC4, H2AC8, H2AX, H2BC11, H2BC14, H2BC17, H3C1, H3C11, H3C12, H3C2, H3C3, H3C7, H4C11, H4C12, H4C13, H4C3, H4C4, HAPLN1, HAPLN3, HELLS, HJURP, HMCN1, HMGA1, HMGA2, HMGCS1, HMMR, HOXB5, HOXD10, HOXD11, HSD17B14, HTRA1, IFI30, IGFBP5, IQGAP3, ITGA6, JAM2, KCNQ5, KIF11, KIF14, KIF15, KIF20A, KIF20B, KIF23, KIF2C, KIF4A, KIFC1, KNL1, KNTC1, KPNA2, KRT19, KRT34, KRTAP2-1, KRTAP2-2, KRTAP2-3, LAPTM5, LDOC1, LGALS3BP, LHX9, LMCD1, LMNB1, LMOD1, LOXL4, LTBP1, LUM, MAD2L1, MAOA, MCM10, MCM3, MCM4, MCM5, MCM7, MCM8, MEDAG, MELK, MFAP5, MKI67, MMP1, MT1A, MT1E, MT1M, MT2A, MXRA5, MYBL2, NCAPD2, NCAPG, NCAPG2, NCAPH, NDC80, NEDD4L, NEIL3, NEK2, NEMP1, NFIB, NPR3, NUF2, NUSAP1, OIP5, PALLD, PAX3, PBK, PCLAF, PDE3A, PDGFRA, PHLDA1, PLK1, PLK4, PODN, POLQ, PPARG, PRC1, PRIM1, PRLR, PRPS1, PRR11, PTGIS, PTGS2, RAB11FIP2, RAB3B, RACGAP1, RAD51AP1, RBL1, RFC3, RGMB, RGS4, RNASEH2A, RNF152, RRM2, SCARA3, SCD, SEMA3A, SERAC1, SGCD, SGIP1, SGO1, SHC3, SHCBP1, SIM1, SKA1, SKA3, SLC14A1, SLIT2, SMC4, SORBS2, SOX4, SPDL1, STC1, STIL, STMN1, SULF1, SYNPO2, TBX2, TCF19, TENM2, TK1, TMPO, TNFAIP3, TNFRSF19, TOP2A, TPX2, TRIP13, TRNP1, TSPAN18, TTK, TYMS, UBASH3B, UBE2T, UCHL1, UHRF1, ULBP1, WDR76, WFDC1, ZNF521, ZWILCH, ZWINT
